Gene lists read by software from the paper's tables and supplementary files (Rummagene). Names were converted to human gene symbols, whatever the organism studied; row order is not kept.

Genes (151): ACTA2 ACTG2 ADGRF5 ADGRL3 AFAP1L2 ALDH1L1 AMIGO2 AMZ1 ANKRD30B ANOS1 APBA2 ARAP2 ARHGDIB B3GALT2 B4GALNT1 C5orf46 CADM1 CADPS CALB2 CAPN11 CBLN2 CCDC190 CCDC3 CCDC81 CCDC85C CD200 CD274 CD4 CDH13 CDH6 CELSR1 CNN1 CNTN5 CORIN CRISPLD1 CSF2RB CYFIP2 CYTIP DIO2 DMD DSCAM DSG2 EDARADD EDIL3 EDN1 EFHD1 EFNB2 ELAVL2 EMB EPHA2 EPHA3 EPHB2 EPPK1 ESAM ESM1 EXTL1 FABP4 FOXD2 FOXE1 FOXS1 GALNT3 GBX2 GDF6 GIPC3 GJA5 GMFG GPR183 GPR37 GPR65 GREB1L GZMK HAPLN1 HEYL HHEX HOXC10 HOXC11 HTR1B ICAM5 IGFBP2 IL7R ITGA3 JPH2 KCNA3 KCNMB1 KIF17 KLF2 KRTAP4-12 LMOD1 LRRN3 LUZP2 LYPD6 LYPD6B MAP3K7CL MAP7 MCTP2 MGAM MYEF2 MYEOV MYH8 NALCN NEDD9 NHERF2 NPPB NPPC NR2F1 NRXN3 NTF3 OXTR P2RY1 PADI1 PADI2 PCDH1 PCDH10 PCDH17 PDLIM3 PIP4K2C PITX1 PKP1 PLCB4 PLCH2 PLN PTGER4 PTN PWWP3B RARB RASGRF2 RGS4 RGS7BP SCN9A SH2D5 SH3RF2 SHROOM2 SLC24A3 SLC46A3 SLC7A2 SSTR1 ST6GAL2 ST6GALNAC5 ST8SIA2 SYT1 TFAP2C TGFB2 TMEM108 TNFRSF11B TNFSF4 TOR4A TRIM55 TRPC6 TRPM2 WFDC1 WT1
Column: 12964_2025_2292_MOESM7_ESM.xlsx-Sheet1-gene

Genes (113): ACKR3 ACTL8 ADAMTS5 AKR1C1 AKR1C2 AKR1C3 ANGPT2 ANGPTL5 ASPN BMP6 C10orf90 C3 CACNA1G CCR7 CD24 CDH23 CDON CEBPA CFD CH25H CHI3L1 CHRDL1 CHST1 CISH COL21A1 COL22A1 COMP CPXM1 CXCL1 CXCL14 CXCL5 CXCL6 CYP19A1 DBX2 DGAT2 DLK1 DNASE1L3 EDNRB ELOVL3 ENOX1 ENPP2 EPSTI1 ERFE FAM20A FGF10 FGFBP2 GAS7 GDF10 GPC3 GPRC5C GYG2 HPD HTRA3 IFI44L IGF1 IL1RN ISM1 KCNJ15 KCNK15 LRRTM1 LSP1 MASP1 MMP12 MMP9 MTUS2 MYBPH NFIB NKAIN1 NKD2 NPR1 PAPPA PDGFD PF4V1 PGF PKNOX2 PPARGC1A PRG4 RAP1GAP RASD1 RGMA S100P SCARA5 SERPINB3 SERPINB4 SFRP4 SIM1 SLC1A3 SLCO2A1 SMOC1 SNED1 ST6GALNAC3 STMN2 SYT7 SYTL2 TC2N TECTB THRB TLX2 TMEM119 TMT1A TNNT3 TNS4 TPBGL TREM1 TRIM29 TSPAN11 TXLNB VIT WNT11 WNT2 WNT9A XG XPNPEP2
Column: 12964_2025_2292_MOESM8_ESM.xlsx-Sheet1-gene

Paper: PMC12211983
